Paper: PMC8358202
Gene lists read by software from the paper's tables and supplementary files (Rummagene). Names were converted to human gene symbols, whatever the organism studied; row order is not kept.

Column: main.nxml--Target
Genes (7): CDK9 HDGF LAMP2 LATS2 MYC PTEN ROCK1
